Gene lists read by software from the paper's tables and supplementary files (Rummagene). Names were converted to human gene symbols, whatever the organism studied; row order is not kept.

Genes (611): ABCA13, ABCC4, ACOT7, ACSL4, ACTG2, ADAM23, ADAM28, ADAMTSL3, ADCK5, ADCY6, ADGRB1, ADGRE1, ADGRF1, ADNP2, AGAP1, AGBL1, AGO2, AGO4, AGRP, AHDC1, ALKAL1, ALMS1, ALOX5AP, AMER1, AMOTL2, ANKRD24, ANKRD7, AP3D1, APBA2, APLF, ARAF, ARHGAP29, ARHGAP39, ARID1A, ARX, ASH1L, ASTN1, ATL3, ATM, ATP10A, ATP13A4, ATP6V1B1, ATP7A, ATP8A2, ATR, ATXN1, ATXN7L1, B4GALNT1, B4GALNT4, BAIAP3, BCL6B, BCORL1, BEND5, BNIP2, BOC, BOD1L1, BRD10, BRD3, BRD7, BRIP1, C12orf71, C2orf72, C6orf89, CABCOCO1, CACNA1D, CACNA1E, CACNB3, CACNG1, CAD, CADM1, CAPN10, CAPN8, CAPNS1, CASKIN2, CASP8, CASZ1, CBLL2, CBX5, CCDC102B, CCDC124, CCDC157, CCDC39, CCNDBP1, CCR2, CCT7, CD180, CD83, CDH16, CDHR4, CDK3, CDKL5, CELSR1, CEP162, CEP350, CEP95, CFAP43, CFAP46, CFAP77, CHD4, CHFR, CHST2, CLIP2, CLXN, CMTR2, CNNM2, CNNM3, CNOT6, CNTN6, COA7, COIL, COL1A2, COL6A2, COL6A3, COL7A1, COL9A1, CORIN, CPLX1, CREB3L2, CRLF3, CRNN, CSMD3, CTCF, CTIF, CTSG, CYP21A2, CYREN, CYSLTR2, DAB2, DACH2, DCAF8L2, DCN, DCTN1, DDX41, DDX50, DEFB129, DEK, DENND4A, DFFB, DGCR8, DHX57, DIS3L, DISP2, DKK3, DLGAP3, DMPK, DNAAF2, DNAH14, DNAH17, DNHD1, DNMT3B, DOCK3, DOCK8, DOHH, DPEP2, DPRX, DPYS, DQX1, DSG2, DYNC1I2, EDEM2, EEF1A2, EEF1AKMT1, EFCAB8, EIF3L, EIF4H, ELF1, ELFN1, EML3, ENPP2, ENTHD1, EP400, EPB41L1, EPHX4, EPS8L1, ERC1, ERCC3, ERCC5, ERCC6L2, ESM1, ESS2, ETNPPL, EXOC6, EYA1, F8, FAM161B, FAM47A, FBRS, FBXO34, FCGBP, FCRL5, FGD2, FGD4, FLII, FLNC, FLRT2, FLT1, FMR1NB, FOXN4, FRMPD3, FRYL, FUZ, G6PC1, GALNT2, GBE1, GCAT, GDNF, GK2, GLB1L2, GLIS1, GOLGA2, GPNMB, GPR137, GPR143, GPR63, GPR78, GRIFIN, GRK4, GRM1, GRM4, GRXCR1, GTF2A1, HCFC1, HEATR4, HEATR6, HECTD2, HECW1, HELB, HEPH, HHAT, HHIPL1, HHIPL2, HIPK1, HNRNPH2, HNRNPUL1, HOXB2, HOXC13, HOXD12, HOXD13, HPN, HS6ST3, HSPG2, HYDIN, IBTK, IFNGR1, IFT22, IL12RB1, IL1RAPL1, ILDR1, IMPDH1, INAFM1, INCENP, INPPL1, INSYN1, IQCK, IQSEC1, IQSEC2, ITPR2, ITPR3, JAK1, JAKMIP3, JPH1, KANK4, KATNAL1, KCNE5, KCNH1, KCNH2, KCNMB2, KCNN1, KDM6A, KDM6B, KHDRBS2, KIAA1549, KIF21A, KIF7, KLF14, KLHDC1, KMT2B, KRAS, KRT82, KRTAP13-4, KRTAP24-1, KY, LAMA2, LARP1, LEO1, LGALS12, LIG1, LIMCH1, LMBRD2, LMTK2, LMX1B, LOX, LRP2, LRRC18, LRRC3B, LRRK2, LY6G6C, LYPD1, MAEA, MAGEB17, MAGEE1, MAGEF1, MAP1S, MAP3K12, MAP3K5, MAP4K1, MAP7D1, MAP7D2, MARK4, MAT1A, MCM10, MCM9, MDGA2, MED24, MIDEAS, MIIP, MINDY4, MLKL, MLNR, MNT, MOCS2, MOV10, MRGPRF, MS4A3, MTM1, MTMR10, MUC15, MYBBP1A, MYC, MYCBP2, MYH14, MYO10, MYO16, MYO1F, MYOC, MYPN, NAA15, NAE1, NANS, NARS1, NAT16, NAV1, NBR1, NCOR2, NDUFA6, NEB, NISCH, NLGN2, NME5, NOLC1, NPAS3, NSD2, NT5M, NUBP2, NUDT13, NUDT14, NUP214, NUP35, OBSCN, ODAD3, OGN, OLFML1, OLFML2B, OR14J1, OR52I2, OR6C75, OTOF, PAIP2, PAK1, PAK4, PALD1, PAN3, PARN, PASD1, PCDHB16, PCED1A, PCGF3, PCLO, PCNT, PDE11A, PDE12, PDE9A, PDHA2, PDIA5, PEX10, PFAS, PFKM, PGAP2, PGC, PHETA2, PHF2, PHF20L1, PHF3, PIBF1, PIK3C2A, PIK3C2B, PIP5K1C, PITPNM2, PKN1, PLA2G4B, PLA2G4D, PLEC, PLEKHH3, PLXNC1, PODXL, POLG, POMP, PORCN, PPIL2, PPIP5K2, PPP1R12B, PPP1R15B, PPP1R3G, PRG4, PRICKLE2, PRR23B, PRSS33, PRUNE2, PSEN2, PSTPIP1, PTCHD1, PTEN, PTH1R, PTPN2, PTPRCAP, PUS7L, QTRT1, RAB22A, RAP1GAP, RAPGEF2, RAX2, RBM10, RBM22, RBP3, REEP6, RELA, RFNG, RHBDF1, RHOU, RIN3, RNF103, RNF213, ROCK1, RP1, RPRM, RPS19BP1, RPS6KA4, RPS6KA6, RSF1, RSL1D1, RUNX1T1, SACK1F, SAMD15, SARM1, SASH3, SATL1, SCN11A, SCN8A, SDR39U1, SEMA5B, SERPINH1, SETD1B, SETD5, SETDB1, SEZ6L2, SFRP4, SFTPB, SGMS2, SH2B1, SHANK1, SIK1, SIPA1L2, SKAP2, SKIC3, SLAMF8, SLC15A3, SLC17A5, SLC1A4, SLC24A2, SLC2A12, SLC2A8, SLC39A7, SLC3A2, SLC45A4, SLC60A2, SLC7A4, SLCO6A1, SMPD3, SMYD5, SOCS5, SOSTDC1, SOX2, SPAG9, SPATA31G1, SPIN3, SPON2, SPRR4, SPTBN1, SPTBN2, SREBF2, SSBP2, SSTR4, STAMBPL1, STAT5B, STRBP, STX8, SUPT7L, SUZ12, SVEP1, SYMPK, SYNE2, SYNJ2, SYTL2, TAB3, TACC2, TAF3, TAF6, TAS2R10, TATDN1, TBC1D2, TBC1D28, TBX18, TCERG1, TCF19, TCF20, TCFL5, TDRD15, TDRD9, TEC, TEKTL1, TENM2, TEX2, TJP3, TLN1, TMEM131L, TMEM177, TMEM62, TMOD2, TNS2, TNXB, TOPAZ1, TOPORS, TOR4A, TPH2, TPRX1, TRAK2, TRANK1, TRH, TRIM55, TRIM59, TRIM9, TRIO, TRMT1L, TRPM4, TRRAP, TSPAN31, TSSK2, TTBK1, TTC7A, TTF2, TTN, TUT4, UBAP1L, UBAP2L, UBN1, UBR1, UBR4, USHBP1, USP34, UST, UTF1, UTP20, VIRMA, VPS50, VWF, WASHC5, WDFY4, WDR44, WEE1, WNT3A, WNT8B, YBX2, ZBED4, ZBTB39, ZFHX4, ZFR, ZFYVE28, ZGRF1, ZMIZ2, ZMYM3, ZNF121, ZNF14, ZNF18, ZNF219, ZNF469, ZNF541, ZNF555, ZNF577, ZNF579, ZNF609, ZNF618, ZNF777, ZNF791, ZNF80, ZNF831, ZNF853, ZRANB2, ZSCAN10, ZSWIM3, ZSWIM8, ZXDB
Column: 41388_2022_2221_MOESM3_ESM.xlsx-EEC-6-SYMBOL
Caption: depth (range = 30–70×), recording the somatic variants identified in each sample (Supplementary Table **S1**)  Supplementary Table S1

Genes (2213): A4GALT, AAAS, AADACL2, AASDH, ABCA13, ABCA3, ABCB4, ABCB5, ABCB8, ABCC11, ABCC4, ABCF2, ABCG1, ABCG2, ABHD16B, ABI3BP, ABR, ABRA, ABRAXAS2, ABTB3, ACAP1, ACE, ACOXL, ACSL4, ACSL5, ACSM6, ACSS1, ACTC1, ACTL6A, ACTN2, ACTN4, ACVR2A, ACVR2B, ADAM23, ADAM29, ADAM30, ADAM8, ADAMTS20, ADAMTS3, ADAMTS8, ADAMTSL4, ADAT3, ADCY7, ADCY9, ADCYAP1R1, ADGB, ADGRA3, ADGRB3, ADGRE2, ADGRF3, ADGRG1, ADGRG2, ADGRG7, ADHFE1, ADM2, ADNP, ADRA2A, ADRB1, ADRB3, AFAP1, AFDN, AFF1, AFF3, AFG1L, AFG2A, AGBL4, AGER, AGL, AGO2, AGO4, AGPAT1, AGRN, AHNAK, AKAP1, AKAP3, AKAP7, AKAP8, AKNAD1, AKR1B10, AKT1, ALDH16A1, ALDH2, ALDH9A1, ALG2, ALK, ALKBH8, ALMS1, ALOX15, ALPG, ALPK1, ALS2CL, AMER3, AMH, AMHR2, AMIGO3, AMOTL1, AMZ2, ANAPC2, ANAPC5, ANGPT2, ANK3, ANKFY1, ANKH, ANKRA2, ANKRD17, ANKRD24, ANKRD33B, ANKRD34C, ANKRD44, ANKRD52, ANKRD53, ANKRD62, ANKRD9, ANO2, ANTKMT, ANTXR2, AOC1, AP2A1, AP2A2, AP4B1, APBA3, APEX1, APOBR, APOF, AQP1, ARAP1, ARC, ARF6, ARFGAP1, ARFGEF2, ARFGEF3, ARHGAP22, ARHGAP23, ARHGAP35, ARHGAP39, ARHGEF10, ARHGEF11, ARHGEF12, ARHGEF16, ARHGEF26, ARHGEF6, ARID1A, ARID1B, ARMCX1, ARMCX4, ARMH3, ARSB, ARSJ, ARSL, ASAP1, ASB13, ASB14, ASGR2, ASIC4, ASL, ASPNAT, ASS1, ASXL2, ASXL3, ATE1, ATF6, ATM, ATOSA, ATP10A, ATP10D, ATP11A, ATP13A1, ATP13A2, ATP13A4, ATP2A1, ATP2B1, ATP2B3, ATP2B4, ATP2C1, ATP6V0A2, ATP6V0A4, ATP6V0D2, ATP6V1A, ATP6V1B2, ATP8A1, ATP8A2, ATP9A, ATP9B, ATXN1, ATXN7L1, ATXN7L3, AUTS2, AVPR1A, AXDND1, B3GLCT, B3GNT4, B3GNT6, B4GALNT4, B4GALT7, BACH2, BAIAP2, BAX, BAZ2B, BBS7, BBX, BCAM, BCAP29, BCL2, BCL6, BCL9, BCL9L, BCORL1, BICD1, BICDL2, BIRC6, BLNK, BLTP1, BLVRA, BMP2K, BMP3, BMP6, BMX, BOD1L1, BORA, BORCS6, BPIFB4, BPTF, BRAP, BRCC3, BRD3, BRD8, BRDT, BRWD3, BSN, BTBD1, BTBD17, BTN2A2, BTRC, BUD13, C10orf95, C11orf87, C12orf43, C16orf96, C17orf107, C18orf54, C1QTNF4, C1orf159, C1orf94, C20orf173, C2CD4C, C2CD5, C2orf78, C2orf81, C3, C3orf80, C4A, C5, C5orf46, C5orf63, C6orf15, C6orf89, C7orf25, C8A, CABYR, CACNA1B, CACNA1E, CACNA1G, CACNA1H, CACNA2D1, CACNG3, CACNG7, CADPS, CALCOCO1, CALCRL, CALHM2, CALHM5, CAMK2B, CAMK2G, CAMSAP1, CAMTA1, CAND2, CANT1, CAPN11, CAPN9, CAPRIN1, CARD11, CARMIL1, CARMIL3, CASKIN1, CASR, CASZ1, CATSPERG, CATSPERT, CBARP, CBLL2, CBX2, CBX8, CBY2, CCAR1, CCBE1, CCDC148, CCDC163, CCDC166, CCDC180, CCDC190, CCDC57, CCDC62, CCDC81, CCDC88B, CCDC88C, CCM2L, CCN4, CCNI, CCNI2, CCNL2, CCNT2, CCR1, CCR3, CCS, CD101, CD109, CD180, CD19, CD1A, CD200R1, CD27, CD28, CD2BP2, CD34, CD38, CD46, CDC37, CDC42, CDC42BPA, CDC42BPB, CDC42BPG, CDC42EP1, CDC6, CDC73, CDCP1, CDH16, CDH19, CDH26, CDH3, CDH4, CDH5, CDHR1, CDHR5, CDK14, CDK16, CDK5R2, CDK5RAP1, CDK5RAP2, CDON, CDR2, CDS2, CDYL2, CEBPE, CELSR3, CEMP1, CEP152, CEP164, CEP192, CEP250, CES1, CETN2, CFAP43, CFAP45, CFAP47, CFAP54, CFAP57, CFAP69, CFAP74, CFH, CFP, CFTR, CGRRF1, CH25H, CHD1L, CHD4, CHD5, CHD6, CHD7, CHD8, CHID1, CHKB, CHRNA2, CHRNA4, CHST15, CHST3, CHST7, CHSY3, CHTF8, CIB3, CIC, CILP2, CIMAP1B, CIP2A, CIROZ, CLASRP, CLBA1, CLCN1, CLCN3, CLDN17, CLDN24, CLEC1A, CLIC3, CLIP3, CLK2, CLMN, CLN8, CLSTN3, CLUH, CLVS1, CMIP, CMTM2, CMYA5, CNOT1, CNOT12, CNOT8, CNPPD1, CNPY3, CNTN2, CNTN6, CNTNAP2, CNTNAP5, COA1, COIL, COL13A1, COL15A1, COL20A1, COL21A1, COL24A1, COL25A1, COL27A1, COL3A1, COL4A4, COL4A6, COL5A1, COL6A1, COL7A1, COPS7B, COPS9, COQ9, CORO6, COX10, CPAMD8, CPAP, CPEB3, CPM, CPNE2, CPNE6, CPSF1, CPTP, CPXCR1, CPXM2, CR2, CREB3, CREB5, CREBBP, CREM, CRMP1, CRNN, CRP, CRTAC1, CRYBA1, CRYL1, CSE1L, CSGALNACT1, CSMD1, CSMD2, CSMD3, CSN3, CSNK1D, CSNK2A2, CSPG4, CSPP1, CSTF1, CSTF2T, CSTPP1, CT47B1, CTCF, CTDP1, CTH, CTIF, CTNNA3, CTR9, CUBN, CUL4B, CUL7, CUX1, CWC27, CWF19L1, CX3CR1, CXCL12, CXCR5, CXXC1, CXorf58, CYB5R1, CYC1, CYLC1, CYLC2, CYP26B1, CYP26C1, CYP3A7, CYP4F3, CYP7B1, CYSLTR2, CYTH1, DAB1, DACH2, DAGLB, DALRD3, DAPK1, DARS1, DAXX, DCAF11, DCAF13, DCBLD1, DCP1B, DCPH1, DCTD, DCTN1, DCUN1D4, DCX, DDOST, DDX10, DDX3X, DDX50, DDX54, DEF6, DEFB129, DENND2C, DERL3, DES, DESI2, DFFA, DGAT2, DGKB, DGKG, DGKI, DGKZ, DHRS9, DHTKD1, DHX16, DHX30, DHX38, DHX58, DICER1, DIO2, DIP2C, DIPK2A, DIS3L2, DISC1, DLC1, DLG5, DLGAP3, DLGAP4, DLGAP5, DLL1, DMGDH, DMXL1, DNAAF5, DNAAF9, DNAH1, DNAH11, DNAH17, DNAH2, DNAH3, DNAH5, DNAH6, DNAH8, DNAI4, DNAJB2, DNAJB7, DNAJC11, DNAJC12, DNAJC13, DNAJC22, DNASE1L2, DNHD1, DOCK1, DOCK10, DOCK11, DOCK9, DONSON, DOT1L, DPAGT1, DPP3, DPP6, DPY19L2, DPYSL2, DRC11, DRC7, DRD1, DROSHA, DSCAM, DSCAML1, DSG2, DTL, DTX3L, DTX4, DTYMK, DUOX1, DUSP10, DUSP18, DUSP4, DUSP7, DVL3, DYDC2, DYNC1H1, DYNC1I1, DYNC1LI2, DYSF, E2F7, EBF2, EBLN1, ECPAS, EDC4, EEF1G, EFCAB5, EFCAB7, EFHC1, EGLN2, EHMT1, EIF2AK4, EIF4ENIF1, EIF4H, ELANE, ELF4, ELMO3, ELOA, ELOB, ELOVL6, ELP5, EML1, EML4, EMSY, ENAH, ENOX1, ENTHD1, ENTREP2, EP400, EPB41L4A, EPC2, EPGN, EPHA3, EPHA6, EPHB2, EPHB4, EPN2, EPPK1, EPRS1, EPS8L1, EQTN, ERBB2, ERBB3, ERBB4, ERC1, ERGIC2, ERI2, ERICH3, ERV3-1, ESR1, ETFA, ETFDH, ETV5, EVI5L, EXO1, EXOC6B, EXT1, EXTL3, EZH1, F13A1, F8, FAF1, FAM114A1, FAM120B, FAM135B, FAM178B, FAM180A, FAM181B, FAM184B, FAM193A, FAM194C, FAM222A, FAM234A, FAM47A, FAM47B, FAM47C, FAM53A, FANCI, FASN, FASTKD5, FAT1, FAT3, FAT4, FBH1, FBLL1, FBN2, FBXL18, FBXO10, FBXO17, FBXO28, FBXO33, FBXO43, FBXO7, FBXW11, FBXW12, FCAMR, FCGBP, FCN1, FCRL3, FCRL5, FEN1, FER1L6, FERD3L, FEV, FGB, FGD6, FGF23, FGF5, FGFR2, FGGY, FHIP1B, FHOD1, FHOD3, FIGN, FIGNL1, FKBP10, FKBP15, FKBP1C, FKBP5, FLG, FLG2, FLNC, FLT1, FMN2, FNBP1, FNDC1, FOSL1, FOXA2, FOXB2, FOXK1, FOXN1, FOXO1, FOXRED2, FREM2, FREM3, FRMPD1, FRMPD4, FRRS1, FSIP2, FSTL5, FUNDC1, FUT1, FUT4, FYB1, FYB2, FZD7, GABBR1, GABPB2, GABRA3, GABRA4, GADD45GIP1, GAL3ST4, GALK1, GALNT11, GALNT17, GALNT6, GALNTL5, GALR2, GANAB, GAREM1, GARIN6, GARNL3, GAS2L2, GC, GCNT2, GCOM1, GEMIN4, GEMIN5, GET3, GFOD1, GFRA1, GGCX, GHSR, GJC2, GLB1L3, GLI1, GLIS3, GLMN, GLUD2, GLYR1, GNB1, GNB4, GOLGA2, GOLGA3, GON4L, GORAB, GP2, GPC4, GPC5, GPHN, GPM6A, GPM6B, GPN3, GPR135, GPR137B, GPR161, GPR180, GPR27, GPR78, GPR85, GPRIN2, GRAMD1B, GRAMD2B, GRB10, GREB1, GRIK3, GRIK5, GRIN2B, GRIN2D, GRIN3A, GRIPAP1, GRK2, GRK6, GRM2, GRM5, GRM8, GSAP, GSDMC, GSE1, GSK3B, GSPT2, GSTM2, GTF3A, GTF3C1, GTF3C2, GUK1, GZMH, H2AC17, H2AC6, H4C8, HADHA, HAGHL, HAND2, HAPLN1, HAS1, HAUS5, HCAR3, HCFC2, HCN4, HDAC11, HDAC5, HDAC7, HDLBP, HDX, HEATR6, HEATR9, HECTD2, HECW1, HECW2, HEG1, HEMGN, HEPH, HERC1, HGF, HIC1, HIC2, HIF1AN, HIP1, HIPK1, HIVEP3, HJURP, HK1, HK2, HLA-DQB2, HLA-E, HLTF, HM13, HMCN1, HMG20A, HMSD, HNF1B, HNRNPUL1, HOMER3, HOOK2, HOPX, HOXA13, HOXB9, HOXD3, HPS1, HPS5, HS3ST2, HS6ST2, HSD17B8, HSF4, HSPA12B, HSPA1L, HSPA4, HSPA8, HSPB1, HSPB9, HSPH1, HTR7, HUS1, HYDIN, IDH3G, IFI44L, IFIT1, IFIT3, IFNGR1, IFRD1, IFT122, IFT140, IFT172, IGF1R, IGF2R, IGFN1, IGLON5, IGSF1, IGSF10, IGSF3, IGSF9, IHO1, IK, IKBKB, IL13RA1, IL17RA, IL1RAPL1, IL23R, IL27RA, IL31RA, IL4R, ILDR1, IMPDH2, INA, INO80D, INPP4A, INPP5E, INPPL1, INSR, INSRR, INTS1, IQSEC2, IRAG1, IRS2, IRX2, IRX6, ITGA10, ITGA11, ITGA2B, ITGA6, ITGA8, ITGAM, ITGB1BP1, ITGB7, ITIH4, ITIH5, ITIH6, ITLN2, ITM2A, ITPR1, ITPR3, JAG1, JAK1, JAKMIP2, JOSD2, JPH3, JPT1, JTB, KANK1, KANSL1, KANSL1L, KAT2B, KATNB1, KBTBD12, KBTBD2, KCNA6, KCNB2, KCNC3, KCND1, KCND2, KCNG3, KCNH1, KCNH3, KCNH8, KCNJ3, KCNJ4, KCNK13, KCNMA1, KCNN3, KCNT2, KCTD21, KCTD7, KDM1B, KDM3A, KDM4D, KDM5A, KDSR, KHNYN, KIAA0319L, KIAA1217, KIAA1586, KIAA1755, KIDINS220, KIF13A, KIF16B, KIF17, KIF1C, KIF21A, KIF26B, KIF4B, KIF7, KIFBP, KL, KLF3, KLF7, KLHL18, KLHL20, KLHL26, KLHL34, KLHL40, KLHL8, KLK8, KMT2B, KMT2C, KMT2D, KNDC1, KNL1, KNTC1, KPRP, KRT20, KRT32, KRT34, KRT74, KRT79, KRTAP13-3, KRTAP19-5, KRTAP24-1, KTI12, L1CAM, L3MBTL1, LACTB, LAMA1, LAMA2, LAMA3, LAMB1, LAMC1, LAMC3, LAPTM4B, LARP1, LARP1B, LASP1, LAX1, LBR, LCA5L, LCAT, LCLAT1, LCMT1, LCP1, LDLRAD2, LDOC1, LEMD2, LEMD3, LGI1, LHFPL3, LHX6, LIF, LIG3, LILRA1, LIMA1, LIMK2, LIN37, LIN9, LIPA, LIPE, LMF1, LMO7, LMTK1, LMTK2, LMX1A, LNX1, LOXL4, LPCAT2, LPO, LRCH1, LRFN1, LRFN5, LRP1, LRP10, LRP1B, LRP2, LRP4, LRRC14, LRRC49, LRRC52, LRRC7, LRRC70, LRRFIP2, LRRN3, LRRN4, LTBP2, LTBP4, LTN1, LUZP1, LUZP4, LY75, LYN, LYPD6, LYST, LZIC, LZTR1, LZTS3, MAB21L2, MACF1, MACO1, MAD2L2, MADD, MAGEA1, MAGEE1, MAGI1, MAGI2, MAGIX, MAJIN, MAML3, MAN1A1, MAP2K4, MAP3K11, MAP3K12, MAP3K15, MAP3K5, MAP4K4, MAP7D3, MAPK3, MAPK4, MAPK8IP3, MAPKAPK3, MAPRE3, MARF1, MASP1, MAST1, MATCAP2, MATN1, MAX, MBD6, MC5R, MCF2, MCM3AP, MCMDC2, MCTP1, MDC1, MDGA2, MDH2, MED14, MED17, MED21, MED25, MEDAG, MEGF10, MEGF6, MESD, METRNL, METTL13, METTL16, MFHAS1, MFSD6, MICAL1, MICAL3, MIDEAS, MIMS2, MINK1, MIPEP, MISO1, MKI67, MKNK2, MMRN2, MOCOS, MOGS, MORC1, MORN1, MORN5, MOV10, MPDU1, MPHOSPH10, MPHOSPH8, MPI, MRAP2, MRC2, MRGPRX3, MROH2A, MROH8, MRPL2, MRPL23, MRPL45, MRPL52, MS4A2, MS4A7, MSH6, MSI2, MTMR3, MTMR4, MTO1, MTREX, MTUS2, MUC5B, MUC6, MXRA5, MYBPC2, MYCBP2, MYEOV, MYH1, MYH11, MYH13, MYH14, MYH6, MYH8, MYO10, MYO18B, MYO1C, MYO5C, MYO7A, MYOCD, MYOF, MYORG, MYPOP, MYRF, MZF1, N4BP2, NAA25, NAAA, NAGK, NAMPT, NAP1L1, NAP1L4, NAPSA, NAV1, NAV3, NBEA, NBEAL2, NCAM2, NCAN, NCAPG, NCDN, NCF2, NCKAP1, NCOA2, NCOA3, NCR1, NDST2, NDUFA9, NEB, NEBL, NEIL1, NEK2, NEK8, NELFCD, NELL2, NEO1, NEURL1, NEURL1B, NEURL4, NF1, NFASC, NFATC4, NFKBID, NFKBIE, NFKBIZ, NGRN, NHERF2, NHS, NIBAN2, NIFK, NIN, NIPBL, NISCH, NKAPD1, NLRC3, NLRC5, NLRP7, NLRP8, NLRP9, NMRAL1, NMS, NOS2, NOTCH1, NOTCH3, NOXRED1, NPAP1, NPAS4, NPFFR1, NPHP1, NPHS1, NPTX1, NR1H2, NR2C2, NR3C1, NR3C2, NR4A1, NR4A2, NR5A2, NRIP1, NRK, NRXN1, NRXN2, NSD1, NSUN2, NT5C2, NTN1, NTNG1, NTSR2, NUBP1, NUDT14, NUMA1, NUP133, NUP205, NUP210, NUP58, NUP85, NUP88, NYAP1, NYAP2, NYNRIN, OAF, OAS2, OAS3, OAZ1, OBSCN, ODF2, OGA, OMD, OPLAH, OR10AD1, OR10AG1, OR13A1, OR13C3, OR13G1, OR14C36, OR2B2, OR2C3, OR2F2, OR2L13, OR2T1, OR2V1, OR4C15, OR4F6, OR51I2, OR5D18, OR5T2, OR6B1, OR6B3, OR6C65, OR6C70, OR6C75, OR6F1, OR6K6, OR6S1, OR6T1, OR8H1, OR8K5, OR8S1, OR9A2, OR9A4, OR9K2, OR9Q1, OS9, OSBP, OSBPL5, OTOA, OTOG, OTOP2, OTX1, OVCH1, OXA1L, P2RX3, P2RY13, P4HA3, PABIR3, PABPC4L, PAK6, PALD1, PAN2, PAPPA, PAPSS1, PARP14, PARP4, PARVA, PATJ, PBRM1, PC, PCBD1, PCDH10, PCDH12, PCDH15, PCDH17, PCDH19, PCDH8, PCDHA12, PCDHA13, PCDHB13, PCDHGA1, PCDHGA12, PCDHGA5, PCDHGB3, PCLO, PCNX1, PCNX3, PCSK1, PCSK6, PCYT1B, PDCD2, PDCD4, PDE10A, PDE12, PDE3A, PDE4DIP, PDE6B, PDE9A, PDIA3, PDXP, PDZD2, PDZD8, PDZRN3, PEAR1, PELP1, PEMT, PER3, PEX10, PEX11G, PEX16, PGBD1, PGBD2, PGGHG, PGK2, PHACTR4, PHC2, PHF2, PHF21A, PHF23, PHF3, PHF6, PHKA2, PHOX2B, PHRF1, PHTF2, PHYHIPL, PI4KB, PIANP, PIAS3, PIAS4, PIEZO1, PIEZO2, PIF1, PIGG, PIK3AP1, PIK3CA, PIK3R4, PIKFYVE, PIP4K2A, PKD1, PKHD1, PKLR, PKMYT1, PKP3, PLA2G3, PLA2G4B, PLA2G4C, PLA2G4E, PLA2G7, PLCB1, PLCB4, PLCE1, PLCL1, PLCXD3, PLD1, PLD5, PLEC, PLEKHA5, PLEKHA7, PLEKHG4B, PLEKHG6, PLEKHM2, PLIN2, PLIN5, PLP1, PLPP3, PLPPR3, PLXNA2, PLXNA4, PLXNB1, PLXNB3, PMPCB, PNLDC1, PNPLA6, PNPLA7, PNPLA8, POC1B-GALNT4, PODXL2, POGLUT2, POGZ, POLD1, POLD3, POLE2, POLH, POLL, POLR2E, POLR2L, POLR3A, POP1, POU3F2, PPIP5K2, PPM1D, PPM1N, PPP1R10, PPP1R12C, PPP1R16A, PPP1R37, PPP1R3C, PPP1R3F, PPP1R7, PPP2R2C, PPP2R3C, PPP3CB, PPP3R1, PPP6R3, PPRC1, PRAG1, PRAM1, PRDM14, PRDM15, PRDM4, PREPL, PRICKLE1, PRIMPOL, PRKAA1, PRKACB, PRKAG3, PRKCQ, PRKG1, PRKG2, PRMT1, PRMT2, PRMT2IP, PRPF8, PRR5-ARHGAP8, PRR7, PRRC2C, PRRG1, PRSS16, PRSS22, PRSS23, PRSS36, PRSS37, PRUNE2, PSD3, PSMA3, PSMA8, PSMB6, PSME4, PTEN, PTPN14, PTPN5, PTPRD, PTPRF, PTPRN2, PTPRO, PTPRR, PTPRZ1, PUF60, PXDNL, PYHIN1, QPCT, QRSL1, QTMAN, R3HCC1L, RAB11FIP1, RAB3GAP2, RAB40C, RAB41, RAB5B, RAB8B, RABGGTA, RACK1, RAD18, RAD54L2, RAE1, RAI1, RALGAPA2, RALGAPB, RALGDS, RAPGEF1, RAPGEF5, RARA, RASGEF1B, RASGEF1C, RASSF6, RBBP5, RBBP8, RBCK1, RBM19, RBM42, RBMX, RBMXL3, RBPMS2, RC3H1, RC3H2, RCCD1, RDH14, RDH16, RDH5, REDIC1, REEP3, RELN, RETSAT, REV3L, RFC1, RFC3, RFTN2, RGL1, RGS22, RGS4, RGSL1, RHAG, RHBDD2, RHBDL1, RHNO1, RHOBTB1, RHOBTB2, RHOH, RHOT2, RIC1, RIC3, RIC8B, RIN1, RNASEH2C, RNF112, RNF128, RNF144A, RNF19A, RNF216, RNF217, RNF32, RNF43, RNF44, RNLS, RNPEPL1, ROBO2, ROCK1, ROS1, RPGRIP1, RPH3A, RPP38, RPRM, RPS6KA3, RREB1, RRP1, RSPH4A, RSU1, RTL1, RTL10, RTL5, RTTN, RUNX1, RUNX1T1, RUSC1, RXFP3, RYR2, RYR3, S100A14, SACK1B, SACS, SAFB, SAFB2, SALL3, SAMD9, SAMSN1, SAMTOR, SBF1, SBNO2, SBSN, SCAF4, SCAF8, SCAMP2, SCAMP3, SCAND3, SCAPER, SCARA5, SCD, SCD5, SCLT1, SCN10A, SCN11A, SCN8A, SCRIB, SCRN1, SCRT1, SCUBE1, SCUBE3, SCYL3, SDC1, SDK2, SEC14L2, SEC16A, SEC23IP, SEC61A1, SECTM1, SEH1L, SELP, SEMA3F, SEMA4F, SEMA4G, SEMA6C, SEMA6D, SEMA7A, SENP5, SERPINA5, SERPINB10, SERPINB12, SERPINB2, SERPINB4, SERPINB9, SESN3, SETBP1, SETD1B, SEZ6, SFMBT2, SFRP4, SFSWAP, SFXN1, SGF29, SGPP2, SGSM2, SH2D5, SH3D19, SH3TC1, SHC4, SHISA8, SHLD1, SHOX2, SHPRH, SHROOM3, SI, SIK1, SIK3, SIM2, SIN3A, SIPA1, SIRPA, SKOR2, SLAIN1, SLC11A2, SLC12A1, SLC12A9, SLC13A2, SLC13A4, SLC16A6, SLC17A3, SLC19A2, SLC20A1, SLC20A2, SLC22A3, SLC23A2, SLC23A3, SLC24A3, SLC24A4, SLC25A10, SLC25A13, SLC25A43, SLC25A44, SLC26A1, SLC26A8, SLC27A3, SLC29A4, SLC2A1, SLC30A10, SLC32A1, SLC33A1, SLC35A4, SLC35F3, SLC39A9, SLC41A1, SLC45A4, SLC47A1, SLC4A8, SLC5A12, SLC5A2, SLC5A9, SLC60A1, SLC66A1, SLC68A1, SLC6A14, SLC6A17, SLC6A2, SLC9A1, SLC9A3, SLC9A4, SLC9B2, SLC9C2, SLCO1C1, SLCO3A1, SLFN12, SLITRK1, SLITRK3, SLK, SMAD1, SMAP1, SMC1A, SMC6, SMTNL1, SMURF2, SND1, SNRPA1, SNTB1, SNTG2, SNX13, SOCS4, SON, SORBS1, SORCS2, SOWAHA, SOX14, SOX9, SP100, SP4, SPACDR, SPAG6, SPATA31G1, SPATS2L, SPDYE4, SPECC1, SPEG, SPEN, SPG11, SPINDOC, SPINT1, SPIRE2, SPMAP2, SPRY4, SPTA1, SPTBN5, SRCAP, SREK1IP1, SRGAP3, SRP68, SRP72, SRPK2, SRRM2, SRRT, SSH2, SSTR4, ST6GALNAC3, ST6GALNAC4, ST8SIA1, STAB1, STAG2, STARD8, STARD9, STAT1, STK32A, STK36, STMN4, STN1, STOML1, STON1, STPG1, STRBP, STRIP1, STX17, STX1B, STX4, STXBP2, STXBP4, SUFU, SUGP2, SULT1C3, SUPT20H, SUSD1, SVEP1, SWAP70, SYCE1, SYCP2, SYDE2, SYMPK, SYNE1, SYNE3, SYNRG, SYT15, SYT6, SYTL1, SYTL3, SYTL4, TAB2, TAB3, TACC2, TAF1, TAF15, TAF1B, TAF1C, TANC1, TAP2, TARS2, TAS1R1, TAS1R2, TAS2R40, TBC1D2, TBC1D31, TBC1D5, TBCD, TBL2, TBX19, TBX2, TBX3, TBX5, TCERG1, TDP1, TDRD12, TDRD6, TEAD2, TECR, TEK, TELO2, TENM1, TENM4, TEP1, TEX2, TEX264, TEX55, TFCP2L1, TG, TGFBI, TGFBR3L, THAP4, THRAP3, THSD7B, TIAM2, TJP1, TKT, TLE1, TLE3, TM2D1, TMC1, TMC3, TMEFF2, TMEM101, TMEM106C, TMEM107, TMEM109, TMEM121B, TMEM132C, TMEM132D, TMEM165, TMEM187, TMEM200C, TMEM218, TMEM259, TMEM270, TMEM37, TMEM39A, TMEM50A, TMF1, TMPRSS3, TMPRSS6, TMPRSS7, TNFRSF18, TNFRSF1A, TNFRSF1B, TNFSF9, TNR, TNRC6A, TNRC6C, TNS4, TOGARAM1, TOP3B, TOPBP1, TOPORS, TOR1AIP1, TOX, TP53BP1, TPO, TRAPPC11, TREX2, TRIM13, TRIM28, TRIM29, TRIM33, TRIM42, TRIM44, TRIM47, TRIM58, TRIM63, TRIM65, TRIM71, TRIP11, TRMT10A, TRMT2A, TRMT61A, TRPA1, TRPC7, TRPM1, TRPM2, TRPM4, TRPM7, TRPS1, TRPT1, TRRAP, TSC1, TSC2, TSEN15, TSHR, TSHZ1, TSPAN17, TSPAN6, TSPYL1, TSPYL5, TSSC4, TTC13, TTC21A, TTC27, TTC28, TTC39A, TTF2, TTLL1, TTLL8, TTN, TUBB1, TUT4, TYK2, TYMP, U2AF2, UBA6, UBE3B, UBQLN2, UBQLN4, UBR2, UBR3, UBR4, UBR5, UCHL5, UFD1, UGT8, UHRF2, ULK1, ULK2, UNC13C, UPF3B, UQCC2, URB2, UROC1, USH2A, USO1, USP28, USP29, USP31, USP33, USP34, USP35, USP4, USP46, USP54, USP7, USPL1, UTS2R, VARS1, VASH1, VDAC1, VHLL, VIPR2, VIRMA, VIT, VLDLR, VPS13C, VPS35L, VPS41, VPS52, VRTN, VSIG4, VSTM4, VTI1A, VTN, VWA3A, VWA5B1, VWA5B2, WASL, WBP11, WDFY3, WDFY4, WDR17, WDR24, WDR3, WDR33, WDR45, WDR6, WDR62, WDR72, WDR77, WDR81, WDR90, WDR97, WHAMM, WNK4, WWC1, XAB2, XCR1, XDH, XPC, XPNPEP1, XPR1, XRCC3, XRN2, XYLT2, YBX3, YJU2B, YLPM1, YTHDC2, YTHDF2, YY1AP1, ZAN, ZAR1, ZBTB10, ZBTB17, ZBTB41, ZBTB9, ZC3H10, ZC3H12A, ZC3H6, ZCCHC18, ZCRB1, ZDHHC15, ZDHHC5, ZFHX2, ZFHX3, ZFYVE1, ZFYVE16, ZHX2, ZKSCAN1, ZMAT2, ZMAT5, ZMYM1, ZMYM3, ZMYM4, ZNF140, ZNF143, ZNF154, ZNF195, ZNF2, ZNF217, ZNF23, ZNF235, ZNF236, ZNF248, ZNF250, ZNF263, ZNF292, ZNF3, ZNF300, ZNF331, ZNF337, ZNF347, ZNF37A, ZNF385B, ZNF385D, ZNF407, ZNF425, ZNF433, ZNF461, ZNF469, ZNF488, ZNF490, ZNF516, ZNF517, ZNF528, ZNF529, ZNF530, ZNF541, ZNF563, ZNF599, ZNF609, ZNF613, ZNF619, ZNF623, ZNF644, ZNF648, ZNF671, ZNF674, ZNF696, ZNF697, ZNF703, ZNF724, ZNF74, ZNF746, ZNF775, ZNF777, ZNF782, ZNF783, ZNF784, ZNF800, ZNF829, ZNF831, ZNF843, ZNF85, ZNF850, ZNF853, ZNF865, ZNF891, ZNFX1, ZP2, ZSCAN22, ZSCAN23, ZSCAN29, ZSCAN31, ZSWIM1, ZSWIM8, ZSWIM9, ZWILCH, ZXDB, ZXDC, ZZEF1
Column: 41388_2022_2221_MOESM3_ESM.xlsx-EEC-7-SYMBOL
Caption: depth (range = 30–70×), recording the somatic variants identified in each sample (Supplementary Table **S1**)  Supplementary Table S1

Genes (68): ACAP3, APBB1IP, CCDC116, CENPF, CLVS2, CNTNAP5, CPEB4, CSMD1, CT83, CTR9, CUL9, DDI1, EEF1G, FBXO30, FHDC1, FNDC7, GGH, GLB1L2, GTF3C3, GUCY1B1, H1-0, HAUS6, HCAR2, IL1RAPL2, ITPKB, KLHL25, LPCAT3, LRRN2, LY9, MACF1, MAP3K1, MED16, MX2, NEK10, NTNG2, OR5D18, OR7G2, PARM1, PCGF5, PENK, PLXNA3, PLXNB2, PRKCE, PRSS36, PTGR2, RAPGEF6, RGN, RYR3, SAMD15, SART3, SCN8A, SIX3, SLC43A1, SLC4A2, SPATA31G1, SRCAP, TAF1, TAGAP, TIAM2, TKTL2, TP53, TPPP, TRAP1, TRIM37, WNT10A, XYLT2, ZCCHC12, ZKSCAN5
Column: 41388_2022_2221_MOESM3_ESM.xlsx-SEC-1-SYMBOL
Caption: depth (range = 30–70×), recording the somatic variants identified in each sample (Supplementary Table **S1**)  Supplementary Table S1

Genes (115): ADSS2, ANKRD11, AOX1, AR, AXIN2, BMP15, BPIFA2, BTNL3, CACNB4, CCN4, CD3G, CD80, CD83, CFH, CHAT, CHD4, COL11A2, COL4A2, CTNND2, D2HGDH, DCP1B, DDX4, DDX5, DNAH7, DOCK6, EFCAB8, ENDOU, ERBB2, EXOC7, FASN, FLNA, FZD9, GABRB1, GFY, GJD4, GPA33, GPATCH2L, GYPB, H2AC21, H3C12, HOOK1, HOXD8, HS3ST2, HTATSF1, HTR1A, KCNQ3, KNDC1, KRCC1, KRT5, KRTAP4-16, LAMA3, LAPTM4B, LRRC43, MAGI1, MED12L, MFSD8, MRGPRD, MSH6, MTMR14, MYH11, MYL6, MYO15A, NACAD, NCKAP5, NEMP1, NPAS3, NPC1L1, OR51B2, OR52D1, PAN3, PCDHGA4, PDK4, PIK3CA, PPP2R1A, PRAM1, PRDM16, PRLH, PRPF40B, PRR15L, PTPN23, PXDNL, RAB31, RAD54L2, RECK, RELCH, RELL2, RNF34, RORC, ROS1, RPA4, SAMD9L, SCAMP5, SCRT1, SEMA3E, SENP5, SHE, SKIDA1, SLC16A12, SLC20A1, SPIN4, TAB2, TBC1D9, THEMIS, TLR9, TP53, TTC16, TTC6, TTC9, UNC119, USP9X, VPS13C, WNT7A, ZMYM6, ZNF133, ZNF524
Column: 41388_2022_2221_MOESM3_ESM.xlsx-SEC-2-SYMBOL
Caption: depth (range = 30–70×), recording the somatic variants identified in each sample (Supplementary Table **S1**)  Supplementary Table S1

Genes (168): AASDH, ABCB7, ABHD13, ACAD8, ADAM22, ADGRV1, ANKRD10, ANKRD11, ANKRD26, AOPEP, ARMC3, ATAD2B, B3GNT8, BAG1, BCAM, BCKDHA, BCORL1, BRD7, C6orf163, CAMTA1, CAMTA2, CARF, CDC5L, CEBPG, CENPL, CHD8, CHD9, CHST7, COL4A6, CPAP, CPLANE1, CRAMP1, CTPS2, CUL9, CYP2U1, DBH, DBN1, DIDO1, DNA2, DNAH7, DSPP, EAPP, EBLN2, EIF1, ERBB3, EVC2, FAM151A, FAM89B, FAT1, FHIP2B, FLRT2, FOSB, GAA, GML, GNAS, GNL2, GPR158, GPT2, GRIA4, H1-3, H1-8, HDLBP, HILPDA, HMCN1, HMCN2, IGFN1, IQSEC1, IRS4, JAK1, KRT12, LAMC1, LIN9, LMOD1, LRP1, LZTS2, MAST3, MAST4, MCF2L2, MFSD8, MROH1, MTR, MUC16, MYH7, NAIF1, NCAM2, NDUFAF3, NELFA, NID2, NIPBL, NYAP2, OMG, OR52H1, OR5D13, OR5K4, OSBPL1A, PAX3, PDE10A, PDE3B, PDGFRB, PFDN6, PIK3C2G, PLEKHA3, PPP2R1A, PRPF38B, PRRC2A, PTCHD1, PTER, PTPN13, RAB40C, REPS1, RNF145, RNF17, RNF213, RTN4IP1, RYR2, SALL3, SATL1, SCRIB, SEC63, SELENOV, SHB, SHROOM2, SIK3, SIX6, SLC10A3, SLC24A5, SLC27A5, SLC35F5, SLC6A8, SLITRK2, SMPDL3B, SPOCK3, SSC5D, ST8SIA6, SUGP2, SUV39H1, SYCP1, TAB2, TAF1, TBX1, TENT4B, TGFBR2, TIGD3, TLE4, TMEM63C, TNXB, TRIM22, TRIM27, TRPA1, TTYH2, UBE4B, UBOX5, UBQLN2, UBR3, UCMA, UNC79, WDFY3, WIZ, WWTR1, YLPM1, ZDBF2, ZNF324, ZNF329, ZNF440, ZNF653, ZNF772, ZSCAN5B, ZYG11A
Column: 41388_2022_2221_MOESM3_ESM.xlsx-SEC-3-SYMBOL
Caption: depth (range = 30–70×), recording the somatic variants identified in each sample (Supplementary Table **S1**)  Supplementary Table S1

Genes (265): A3GALT2, ABCA10, ACADM, ACE, ADTRP, AGFG1, AKAP12, ALAD, ANAPC4, ANO1, ANO3, ARFIP2, ARHGEF33, ARMCX4, ARSG, ATAD5, ATM, ATP13A5, ATRX, B4GALNT4, BCAT1, BFAR, BIRC6, BLTP1, BRDT, CACNA1A, CCDC88A, CCL2, CD109, CD84, CEBPZOS, CELF6, CERK, CFAP46, CFAP91, CHRNB1, CHST15, CHST9, CHTF18, CLEC4G, CLK3, CNDP2, CNGA3, COL11A1, COL16A1, COL6A3, COLQ, COPB2, CPNE3, CRISP1, CRTC3, CSRNP1, CWF19L2, CYP1A2, DDX5, DENND6B, DHRS11, DHX34, DNAAF19, DNAH7, DNAJB11, DNER, DNMT3A, DOCK5, DOT1L, DPH1, DSC1, DSEL, DYNC1I1, DYSF, EFR3B, EHBP1, EIF3J, ELAPOR1, ELFN1, EP300, EPHX2, ERAP2, ERICH6B, ESR1, EVI2A, F10, FAM114A1, FAM168A, FAM187A, FANCI, FAP, FASN, FASTKD5, FOXE1, FXYD2, GAREM2, GFM1, GLIPR1L2, GNAT2, GOLGA3, GPATCH1, GPATCH3, GPR152, GPR33, GPR87, GRB14, GSPT1, H2BC12, H4C4, HAND2, HAPLN1, HGSNAT, HNF4A, HNRNPH3, HNRNPR, IFT20, INVS, ITGA8, ITGAL, KCNH8, KIF11, KIF25, KLHL11, KRT12, KRT23, LAMA1, LARS1, LGSN, LHX1, LIPT1, LLGL2, LRP12, LRP1B, LRRTM4, LYST, MAGEC3, MAGEE1, MAMDC4, MAP2K4, MAP4K2, MAST1, MDN1, MEIS2, MGAM, MME, MSH3, MSL3, MSRA, MUC4, MUC6, MYPN, NAA20, NAP1L3, NAV3, NCKAP5, NR4A3, OAS2, OBSCN, OPLAH, OR10Z1, OR2Y1, OR51V1, OR52E4, OR52I2, OR6C2, OR6C65, PALD1, PCDHB1, PDCD11, PELI3, PEX2, PEX6, PHF3, PIDD1, PIEZO2, PITRM1, PLEKHM1, POGLUT3, PTPN13, PUS7, PXDN, PXDNL, RANBP6, RBM38, RELN, RESF1, RHBDL3, RHOBTB3, RHPN2, RIMS4, RIPPLY2, RMDN1, RND3, RNF112, RRBP1, RYR2, SBDS, SCN9A, SCNN1A, SELENOS, SEMA6D, SENP7, SET, SETBP1, SHANK1, SIGLEC15, SLC30A6, SLIT2, SLITRK4, SPHKAP, SPTAN1, SPTBN4, SRCAP, SSC5D, ST6GAL2, ST7, STK35, STOX2, SUGT1, SYNGR1, SYT7, TADA2B, TAGLN2, TAPT1, TCERG1L, TDRD15, TDRD9, TEX13A, TEX14, TGIF1, THAP5, THEMIS2, TICRR, TIMM21, TM2D1, TMC5, TMEM164, TOP2A, TRHR, TRNT1, TRPV4, TSLIG2, TSLIG3C, TTC28, TTC3, TTC39C, TTN, TWSG1, TXNDC8, TYROBP, UGGT2, VGF, VIM, WDCP, WWP2, ZEB2, ZFP64, ZFR, ZHX2, ZIC1, ZIC5, ZMYM3, ZNF148, ZNF239, ZNF343, ZNF556, ZNF573, ZNF697, ZNF804B
Column: 41388_2022_2221_MOESM3_ESM.xlsx-AEC-SYMBOL
Caption: depth (range = 30–70×), recording the somatic variants identified in each sample (Supplementary Table **S1**)  Supplementary Table S1

Paper: PMC8956509 (part 2 of 2)
